Gene lists read by software from the paper's tables and supplementary files (Rummagene). Names were converted to human gene symbols, whatever the organism studied; row order is not kept.

Genes (24): SLC68A1, NT5C2, CALHM2, CALHM1, HPS6, PDCD11, ELOVL3, ACTR1A, ATP5MK, PPRC1, ARL3, TRIM8, CNNM2, SFXN2, TAF5, POLL, AS3MT, BORCS7, FBXL15, NPM3, CUEDC2, GBF1, NFKB2, ARMH3
Column: ppat.1010312.s021.xlsx-Sheet1-Unnamed_0
Caption: the leprosy risk locus and gene expression in other primary immune cells (Fig 3A, **S8 Table**)  Regulatory function at the chromosome 10q24 leprosy association.Evidence for colocalisation between regulatory determinants of gene expression at 25 genes in cis (within 250kb) to the leprosy association across primary immune cells, skin and peripheral nerve tissue.(XLSX)  Click here for additional data file

Genes (25): CALHM1, SLC68A1, PDCD11, CNNM2, ARL3, ACTR1A, FBXL15, POLL, PPRC1, CUEDC2, OGA, ATP5MK, ELOVL3, TRIM8, SFXN2, NPM3, NT5C2, NFKB2, AS3MT, HPS6, GBF1, ARMH3, CALHM2, BORCS7, TAF5
Column: ppat.1010312.s021.xlsx-Sheet1-Unnamed_1

Genes (24): CARD9, TLR1, SLC29A3, IL12B, CYLD, FLG, ALDH2, PRKN, HIF1A, RAB32, BATF3, NCKIPSD, SLC7A2, BHLHE40, IL23R, CCDC88B, GIT2, BBS9, CTSB, SYN2, MED30, LRRK2, TCN2, BCL10
Column: ppat.1010312.s024.xlsx-Sheet1-Unnamed_4; ppat.1010312.s023.xlsx-Sheet1-Unnamed_4
Caption: evidence that our lack of replication reflects effects restricted to multibacillary or paucibacillary disease (**S11 Table**)  Replication of previously-published leprosy associated non-HLA SNPs in Malawi and Mali stratified by multibacillary and paucibacillary disease.(XLSX)  Click here for additional data file

Paper: PMC9624411
